Source: Rummagene, which extracts columns of genes from supplementary tables. Genes are given as human symbols even where the study used another organism, and not in the table's order.

Genes (20): LRIG2, TSC22D2, NCKAP1, PKNOX1, GRSF1, MARCKS, CASTOR2, PALM2AKAP2, SNX30, ALYREF, TUBB2A, CALM3, SLC10A6, AGO2, ANXA4, MAPK6, OTUD3, WDR37, EIF4A2, FBXO33
Column: 41598_2020_Article_68251.nxml--Gene
Caption: another by RPmirDIP score; the top-10 interactions for each set are tabulated in Table **4**  Top-10 predictions when sorted by difference of score (top) and by RPmirDIP Score (bottom). Bold emphasizes the column that is sortedAGO2ANXA4TSC22D2FBXO33NCKAP1EIF4A2CASTOR2SLC10A6MARCKSMAPK6PKNOX1WDR37TUBB2AGRSF1OTUD3CALM3LRIG2ALYREFSNX30PALM2

Paper: PMC7366700
